Paper: PMC10361717
Gene lists read by software from the paper's tables and supplementary files (Rummagene). Names were converted to human gene symbols, whatever the organism studied; row order is not kept.

Column: elife-86125-supp1.docx-0-Immunoncology_core_
Caption: Ninety-four RNA hybridization probes (**Supplementary file 1**)  NanoString nCounter RNA hybridisation probeset.List of RNA probe panels used for Nanostring nCounter data collection including the immunoncology core panel, fibroblast-specific, housekeeping and negative control probe sets
Genes (17): PECAM1 IFNG POLR2A STAT2 IDO1 SDHA CMKLR1 PTEN ITGB8 ITGAV CXCL9 ITGB2 UBB LY6E HLA-E OAZ1 HLA-DQA1

Column: elife-86125-supp1.docx-0-Immunoncology_core_1
Genes (18): BCL2 IFNGR1 EPCAM ICAM1 CD3E CD40 CD8A CD68 CCND1 IL6 CD44 CXCL10 CD74 B2M IFNAR1 AKT1 CSF1R CD47

Column: elife-86125-supp1.docx-0-Immunoncology_core_2
Genes (13): HIF1A PDCD1LG2 FOXP3 TIGIT IL15 FAS LAG3 TBX21 GZMB TNF DKK2 CTNNB1 ICOSLG

Column: elife-86125-supp1.docx-0-Immunoncology_core_3
Genes (19): CD86 BATF3 CD274 CD40LG NKG7 VEGFA STAT3 PSMB10 ARG1 CD276 VSIR CD27 RAB7A CTLA4 CD4 STAT1 CXCR6 PTPRC CCL5

Column: elife-86125-supp1.docx-0-Fibroblast
Genes (11): PDPN SFRP2 HLA-DRA ACTA2 IL11 CD34 DKK3 C3 THY1 FAP OAZ1

Column: elife-86125-supp1.docx-0-Housekeeping
Genes (5): SDHA UBB H3-3A POLR2A RAB7A
